Paper: PMC9335258
Gene lists read by software from the paper's tables and supplementary files (Rummagene). Names were converted to human gene symbols, whatever the organism studied; row order is not kept.

Column: pnas.2118054119.sd01.xlsx-Fetal_FT_and_Adult_FT-Unnamed_3
Genes (1069): PAN3 RRN3 UBA5 SYCP1 ABCA2 KRT8 PRKDC UBR3 AKR7A3 EMC2 ZNF341 KTN1 FCGBP SCN4A TKT DNAH14 TOE1 SYT17 HSD17B8 DENND4C MSRB3 COL5A3 LDB1 FAM186A MTM1 CC2D1A ATAD1 CHMP4A ADH7 HPD MYD88 OR52N2 HNRNPA2B1 AP2M1 PTPRR ANKRD36 ANKEF1 VIRMA CRYBG2 ABCF2 RPS24 C2CD5 TMCC3 ABCA8 BOC SIK2 EXOC7 PCDH15 ZNF676 ASB1 ADNP CAPN3 ULK4 ENO1 C8orf89 SYNE1 C1RL TP53BP2 EXOSC10 ZNF217 KRIT1 ITGB1BP1 ATP2B1 SYCE1 SECISBP2 PLXNA4 GPR33 ADPRHL1 DCLK3 MISO1 AFF4 PLEKHM1 ZBTB4 UNC5D SELE ANKRD36B SCN1A DIAPH3 FAM240B EPGN INTS10 PJA1 ANXA4 ABI3BP HNRNPA1 LTN1 PLAA LCLAT1 SGK1 XPNPEP3 COL5A1 TINAGL1 KDSR NUP210 ZAN SURF4 INSL4 DROSHA AUP1 SLK ABHD15 ZNF567 MAP4 NPHS1 CCR10 ABCA12 LDHA NAALADL2 SENP2 PDHX TTI1 ZZZ3 FHAD1 APOL6 BDP1 BNC2 BRAT1 HSP90AA1 SFN NRAP RFX1 IPO5 NLRC3 IL36R MRC1 MNDA TMPRSS13 NLRX1 PIGN AKAP9 WASHC5 PRDX4 AHNAK WNK2 GXYLT2 PLPP1 KIAA1210 SEMG1 NEU3 SLC30A1 CEP152 CFAP263 CBX8 SURF2 FOXM1 FRG2B PHLDB1 EEF1D GJB3 DAZAP1 METTL4 MAP2 NUDT18 ANXA2 GAREM1 TSEN34 CNGB3 TRPM4 STAG3 ST3GAL1 ANO6 SNX27 SUGCT RUBCNL MDN1 ERCC6L HYDIN JRK MYH11 NIPAL4 ALB MTCL3 LSM3 RICTOR PHYKPL BRIP1 PDXDC1 RPSA PATZ1 PLEKHA3 SLC25A17 LATS2 COL27A1 TXLNB LRRC8D DNAH1 SRSF9 SACK1H OTOA SCARA5 XPO1 SCML2 TMEM63B MAST2 MCIDAS HERC2 SC5D DIDO1 LPAR4 SUPT16H CUX1 KRT7 PAK3 CEP95 CCSER2 OSGEPL1 SEH1L ATF7IP MAK PCNX1 ASIC1 SHISA6 ZNF346 MPHOSPH10 MAP4K1 SCN11A SMG6 PPFIA4 STK10 SLC10A6 ANK1 TEX2 YY1 PGK1 ADAMTS13 SLC39A14 DNER FANCD2 PKDREJ SFMBT2 TMC7 HBD ARHGEF11 UBR4 METTL17 DLG5 TRAPPC12 TDRD12 LARS1 KRT28 UBA52 MCRS1 CALR TSPAN33 LAPTM5 HNRNPC GNPTAB PDE4D TCF12 SCYL1 CHST12 DNAAF4 RTCB CBR1 LRRIQ3 GINM1 MGAT5 SSB SLC38A10 VAT1 JMJD1C IKBKE PRORP EEF1A2 ZPBP2 COQ6 SETD1B DNAH12 LCP2 MRPL37 CKAP5 HGSNAT WWC3 UNC45A ASNSD1 DUT FAM9A C6orf132 DACT2 STOML2 EHD4 FSIP2 SYNE2 SEC31B STAMBPL1 KRT32 PKHD1L1 RPL15 NET1 EFCAB13 MLIP MOV10L1 GDF15 NDC80 RBBP6 ARMCX4 CYLC1 CMYA5 KLHL13 JMY CAND1 SENP7 STRIP1 LAMB1 CSDE1 CSF2RB FSTL4 FOXS1 CHMP2B MAN1A2 DNAH7 DCDC1 IARS1 SPAG17 CDK1 PLCZ1 GABRA1 BEGAIN ATP5F1C TPI1 WIZ ARID1A ZNF711 NEFH CHD2 POLA1 CDC42BPB SEL1L2 AP1M1 KCNJ9 NKTR POM121L2 DNMT1 TECPR1 MSH2 UNC13B PRSS55 GABRA2 SCYL2 PLK1 HSPE1-MOB4 EFCC1 HDAC2 CD276 PLEKHG1 BZW2 ZNF280C DHX34 RHOT2 POLR2J2 CTNND2 GNL3 DPYS AK7 PSD UTP25 MPG EXOC4 ARHGAP23 RASGRP3 ANAPC5 OPA1 LGALS3BP KCNH7 RPUSD4 PPIG LIN28A CARD9 BCKDK GAPDH GGA2 RGS2 PROSER3 RTN4 SLC22A24 STOX2 BTNL9 OPRK1 HSD3B7 BMS1 AP1G2 PFKFB2 LAMP1 CBARP GAD1 ASMTL CHD7 NSUN5 RANBP6 KIAA1217 TMPRSS11B SLC27A4 SLC36A4 TIGD1 COL18A1 ESS2 MYH2 OTOG MYH13 PARP14 NEDD9 MGST3 CEP170B CIROP CERS5 CR2 MKKS WDFY3 SRY CDC14A PSMD9 MEI1 ENOX1 SHE LAMA1 ALG1 MIF MACC1 SLC39A3 CC2D2A RCOR2 RPS21 IQCN FRMPD1 POTEF STXBP2 DMD ZFP28 URB2 HSPD1 TTC9 KCNG3 BAZ1B HYI NRBF2 CIZ1 ITIH6 POLH FGFR3 ESYT2 NR2C2 RHPN1 XRRA1 EPS15L1 MAGEB2 NOP53 HERC1 MUC15 PYCR1 FABP12 LDHAL6B GSTT2B GPRASP3 ZNF717 PARP6 ATP5MF-PTCD1 SMC1A UBE2C CAMK2N1 SREBF2 KY MAN2A1 MT-ATP6 TXK LILRA3 SNAPC1 TRO CDHR3 JAKMIP1 SPTA1 MYL6B MYH9 ZC3H11A LARGE1 KIAA1328 BBS10 VDAC1 CPLANE1 ABCB11 EML3 EIF2S3 ATP11B SRGAP2 EPB41L3 D2HGDH NF1 TIPRL ACOD1 CCT4 DCDC2 IPO4 ALMS1 PAPPA2 CSRP3 DNAJC13 NDUFS8 ERCC5 RGS8 CHRNA9 HFM1 PCLO RPL3 KRT18 VEGFC VTN CD200R1L CNTN4 R3HCC1 C2CD3 TBC1D3B ZNF260 ZNF536 NEB HNRNPM ZIC4 ABHD6 C19orf53 GAR1 TSGA13 PRG4 ADCK2 SLC25A44 C1QBP LAMC1 SLC44A5 PRPF31 PSMC3IP IRAG2 NOLC1 MUC19 RAD1 ACTB TRAF3IP2 SAMD11 ATP6V0A2 ATG4C ODF2L SPC25 TAFA2 TCTN1 MRPL42 SERPINA9 RPA3 H3C15 ZSCAN32 IQCC POU3F1 SPATA31H1 DDX6 TNFRSF14 CAPN7 EFHB PPP3R1 FCHO2 RTF2 FMN2 CACNG8 PTPRN TTC17 TP53TG5 SPEF2 MDH2 RYR2 CCDC34 RRBP1 GCK WDR59 HNRNPK TBC1D30 RREB1 NAV2 ZC3H13 ATR MRM3 ELP3 ZNF174 EDEM1 MS4A6E ZNF532 ELN SRRM2 PDZD7 TRIM69 PDIA2 PADI3 CEBPG SLC36A1 H2AC25 SPATA7 UBLCP1 SVOP OS9 TGM2 DLG2 STAB2 WDR64 H3C1 CORO2B BTAF1 ACSL4 C18orf63 PLIN4 OBSL1 ELF2 SCN8A APPL2 MTHFS ZBTB24 ATG2B MYBPC3 WNT11 PPP1R26 EIF2B4 PPRC1 MAGEA11 CFAP58 EXOC1 PCNX3 SND1 PPP2R5A CHST15 LYST BPIFA2 SUPT20HL1 IL23R TRIP4 DRD1 EP400 PRPF8 ITIH3 RAPH1 PCDHAC2 BEND7 CXCL12 OR6N2 YME1L1 TADA3 UBTF OR10A7 TAF7L USP37 ZFHX4 UBTD2 ZBTB9 GAPVD1 CCDC172 BPNT1 SLC6A7 ZNF722 CDK17 HDAC5 APAF1 CYP24A1 NCBP2 TSC1 PTX4 LDB3 ADAD2 SEC31A ARHGEF18 PROX2 RBM28 LYN S100A11 JPH3 DGKK PMS1 FRY AKT1 GLP2R PRAMEF20 ZNF177 LRRN2 KNTC1 H4C1 CDCA2 YJEFN3 ATP5F1A NCOA5 SREBF1 ADAMTS9 RIGI SPEM3 OAS2 FARP2 LCOR MTRES1 MTA1 TMOD2 KCNT2 MID1 MYO9A SLFN13 RSPH9 TUBA1C LCORL RPN2 SBF1 CFAP47 ZSCAN29 ZNF8 NUMA1 KRT19 FAT3 LNX2 SERPINA5 ELP4 RAD18 SRPRA ANKUB1 MYO1E LIN54 COL14A1 TANC2 MACF1 C3orf49 RSF1 SNED1 DNM1 DEPDC5 RIMS1 PBK CSTA ENO4 TAS2R20 ACTR5 MMP16 NDRG4 UTRN LETM2 PRDX5 KIF24 NT5DC2 FAM133A SACS GRM5 NOSTRIN FGD6 ARMC8 THUMPD3 RASA2 HMGXB4 CD8A H2BC14 PRKG1 ERF APBA3 SFPQ FAM3A GTF2I MMRN2 HPF1 PAXBP1 SLC25A5 ATP6V1B1 PNLIPRP1 USF1 INTS4 A2ML1 BLM SLC1A4 ZNF473 H1-3 IRAK4 RARB SETD3 PSMD3 ANKRD12 TDRD15 PCMTD2 TEX35 ASPM ATP5F1B ZNF43 MED4 MUC16 SYT13 PARP1 SOD2 CIDEA NEU1 HK2 BLID YWHAG SLFN12L ASPN METTL3 APOM ANGPTL7 SP140 ZNF318 CREBRF PPP2R2B ANK3 SMCO3 MMS22L CRTAM ADAMTS7 GABBR2 RBM15 EPG5 GPR108 PDZD2 NYNRIN MTTP KIF22 SHBG ARL6IP5 UTP6 CAPN1 PALS2 H2AC21 HLA-C HSPA9 TAF1A SNCAIP YIPF3 RNF10 SMC3 CCDC194 HEXIM1 H2BC18 ICE1 SMCHD1 NOC4L ANKRD28 NAT9 AIF1 HTR2B RGS6 PLXNA2 TICRR GPATCH4 AK5 ZSWIM8 C10orf90 ZFC3H1 DNAH9 KAZN ATP6AP2 POMZP3 MBP AMOT CUL5 RBBP8 MYO1A GARRE1 ILK PANK4 ANKRD13B PC HIP1R CCT7 VPS13A PEX19 ZNF516 NCAPG NUCLEOLIN VPS51 ACOX1 ATP8B1 CARD8 OGN SULT1C3 TTI2 LRRC23 FAM81A ZNF451 BAMBI ABCG2 IQCB1 KSR1 ZBTB10 PLIN2 CAMKV SLC25A10 ACTL9 STX5 TUBB2A GABPA SLC17A6 ITSN1 SBK1 HSD17B4 UTP18 MYO7B ZNF385B GVQW3 OPRD1 H1-1 SH3BP1 MTCL1 PCDHGA11 INPP5D FAM90A26 COPB1 PLB1 PRAM1 ZNF841 TRIP11 MRPL3 AK2 PIK3CG ZFYVE1 HHIP LRRC9 DDX4 SLC9D1 LINS1 SSUH2 ZNF165 HES6 PARP8 CACNA1H HAS3 TENT4A DIAPH1 CFL1 PPAN-P2RY11 IGSF8 RPLP1 ANGEL2 OSBP2 KANK1 SAE1 CASP8 SYTL4 MYOM2 HS3ST1 MAPK8IP3 IL16 CYP21A2 ACSL5 DOCK10 RPS26 KRI1 SMIM32 RIOX2 COL1A1 TESMIN MAGEC3 FOXD4L1 ATE1 TMEM178A CCDC87 ZFP90 ATP6V0A1 MICAL2 CAVIN1 CNTRL SRSF12 USH2A CCDC61 SRPX LONRF1 CLN6 PHGDH BCO2 NIN ENPEP RBCK1 SENP3 CD59 PARN METAP2 DERA TTC21B RPLP2 SMG9 PRPF38B SGCD OR1J4 CHD6 ROCK1 TOP2A PZP FBXL20 RIMBP2 SERPINH1 RGSL1 ANKRD11 SYNRG PPFIA3 SUFU CFAP20DC HSP90AB1 GALC SMARCAL1 INPP5J FCAMR FRRS1 APOBEC3F VARS1 XRCC6 PPP4R4 CYP4V2 NEDD4 C6orf47 PLD1 SDS CYP4F8 SPEN ZER1 CHST1 PKN2 H3-3A CNOT1 SERPIND1 ZNF703 KCNJ16 TBXAS1 BTBD7 MTMR8 ACTG2 ZFTA NMD3 C1S TCP11 HCFC2 P2RY13 BLTP2 MTCL2 BLNK KANK4 NEU4 CHCHD1 DHRS7C DNAL1 CLIC5 CRYBG1 TAS2R10 MYT1L UBR5 ELOVL1 UQCRB ERV3-1 ADRB1 EFCAB14 GINS3 VWA3A NCOA7 DLGAP5 ITGBL1 DAPK1 TMIGD1 POLR1A SYNJ2 NAPG MYH6 RBM19 HEATR4 GAS2L3 CLEC4M WEE2 MYOM1 CSMD3 CEP170 LYL1 MARCHF7 XIRP1 MAP1A AKAP17A NIPSNAP3A COL25A1 TRAF7 CAST PTGS1 TTC14 FASTKD3

Column: pnas.2118054119.sd01.xlsx-Fetal_UT_and_Adult_UT-Unnamed_3
Genes (1518): SNPH ROBO2 MAP3K20 SCN1A CKAP2 GJA9 NBEAL1 NDC80 PDIA6 CUL4B SLC8A1 NAAA ABCE1 HEATR1 KIF26B RPL12 KRI1 DENND4C THRAP3 NTAN1 RPL13 FABP3 CASZ1 CD8A SMG6 SLC6A6 FLVCR2 ROBO4 ASMTL NYNRIN STOML2 RNMT FURIN CLPX ANKRD62 TECPR1 POLR3A FLNB SLC39A14 DSP NPC1 MICU1 RPL35A TKTL2 GPR108 XRCC6 HMMR PEX19 GDPD2 MYH7 EIF4A1 IQCH TNFRSF1A NAP1L1 XIRP2 ZNF493 ASRGL1 ZNFX1 XPO1 SGPL1 PIK3C2G NAPB CRABP2 CNNM4 KPTN BEND7 SKIC3 ADAM9 LYST MYORG MAP3K19 ADAM22 FCAMR DSCAM ZNF260 ATF7IP EXT2 TMEM200C MSL3 PLA2G4F NFATC1 KIRREL2 TRAPPC4 DNAJB6 KCND1 PRDM10 DDOST CARMIL1 ARL4D LINGO4 HERC1 IL12RB2 SACS TDRD15 GLYR1 LRRC8D SLC28A1 FGF8 CATSPERB TLCD3A CCT5 SYNC RPLP1 MAST4 OLIG1 SCYL2 CKAP5 ASCC3 SKOR2 SV2B SKAP2 LINS1 CUL9 GALC B4GALNT1 TTN SLC26A1 UBE2E3 ACAD9 ADHFE1 PRAMEF20 OR5P3 OSBPL2 ACTBL2 TET1 ASH1L BRD4 PDIA3 HERC4 SLC10A1 NR3C1 FAM3D DROSHA CARD10 NEO1 NMRK1 C19orf53 KLHL13 LRP3 TACC2 STIL PARN PLXNA4 EXOC4 GANAB RPF1 PCDHA12 DDX43 GRHL1 DNAH8 ZNF318 ATXN1L PKDREJ FABP12 LRRC75B MAP2 PSG9 OR12D3 ELOVL5 SOS1 CHRNA1 PPP4R1 PLEK XPO7 PRPF8 PFKP PTPDC1 ATG2B ACIN1 GPR75 BAZ2A SETD1A SERPINA3 CHCHD1 SOD2 COL23A1 ADRB1 TUBA1C CTIF HSPB1 ARG1 FEZ2 EFCAB14 MSH3 SHBG EEF2 RGS8 MBP RYR2 ATOH1 CCDC184 GNB4 PRAM1 AURKC KCNMA1 ITM2C FAM227A LAPTM5 CDR2 FRYL MNMIP1 TMCC2 PNLIPRP1 SRSF3 TBL2 CLIC5 TSBP1 MT-ATP6 URB1 HNRNPC SENP2 RIOX2 GRIK5 CSTPP1 CDK1 PHLPP2 MALSU1 PRSS55 IL36R ESM1 SPEF2 LRP1 GNAI2 ANKAR RHOT2 CHD6 MATR3 HBD MCM7 MVB12A HNRNPR KANSL3 TTF1 ATP2B2 CNGB3 VPS26C ITIH3 SCN11A ALPK3 RBM44 CNKSR3 KRT18 PYCR1 TMEM150C ELAVL4 COX6B1 TNC TAF1A DNAH11 COPB1 SETD1B GRIP1 ADAR COL5A1 EDDM3A TMOD2 INO80 SUCO CCT6A ATP5PD E2F4 SGK1 DIDO1 OSGEPL1 ACTG2 DGKZ COL6A3 AP2M1 R3HDM2 CHRDL2 UEVLD STX5 KANK4 EML3 ATAD1 ATP11B CFAP46 TEAD3 ABCA13 SSH1 FGFR3 ANXA2 ATP9B ALK FAM133B PRDX5 TLR7 GPATCH2L ZNF737 ECEL1 FSTL5 WDFY3 PCNX3 CIMAP2 ERCC5 MAML1 MAST1 ODF2L PRKDC PHF8 SETD3 GAS2L3 SLC9B2 GINS3 NCOA6 ZNF276 NUP54 NUFIP2 BRSK2 PAQR9 HNRNPA2B1 SF3A3 CALR TCP11 SMCO3 TP63 BTNL9 LETM1 H2AC20 OSTF1 TMEM184B MYH2 ZSWIM8 ACAA2 CAPN13 WDR75 ZBTB49 COL11A2 SGCD DPEP3 RPS24 CHRNA9 FLNC RHOBTB1 ABCC12 ELP3 FBXL19 ARHGAP20 CBR1 GLCE HTRA2 PBX3 RPS5 TXLNG CRTAM ZNF717 IGLL5 MRPS26 PLAAT1 OR52N2 FAM186A UTP18 CDK2 AP1B1 VWA3A ERN1 MACF1 RABGAP1L FRG2B SRPX PIGN FAHD2A ABCA2 SCYGR1 SYT17 INTS1 RALGAPA2 ANKRD31 ZNF382 IRS4 UBXN7 H3-3A SLC5A1 PTGS1 TLN2 RPL6 NF1 ZNF268 ZMYND11 HSPA1L RABL2A RNF213 YLPM1 ABHD15 APBA3 RBFOX1 ZCCHC18 KASH5 FARP2 FBXO47 BPIFB2 TMEM217 HARS2 TANC2 PRX COL4A1 PPP1R12B OR2L13 MGST3 ELOVL3 MBD3 MID1 HHIP MTFR1 OR52B4 ATP8B1 CCDC34 HMGXB4 TTC29 PROSER3 ACOT7 CSHL1 TXNDC5 CFAP58 CHMP2B BCAS1 ABI3BP LARGE1 CFAP54 IFT38 EIF2AK4 TGM2 NBEAL2 RRBP1 USP32 PBK FNIP2 DNAH6 IRAG2 CYP24A1 GET1 MTMR6 SLC35F4 ZNF480 TBC1D30 UFSP2 SRSF8 TBC1D3B HSP90AB1 CNKSR2 TRIM42 SPESP1 RCOR2 OGA THRB SYTL4 FAM3A DNAAF9 OR1J4 BCKDK FLT3 PFDN5 SLC7A3 NRIP2 DEUP1 RRP9 ZNF99 PHACTR4 AK5 TMC5 PAFAH1B1 ZRANB3 ZNF699 RPIA CAPN3 ECPAS EIF5B CMYA5 EGLN1 RPL15 ANKRD11 TSC1 WWP2 ADAD2 BMS1 C3 BSN CFL1 PLD1 ZC2HC1A EP400 ARMC2 TLR10 TOP1 RHBDF2 AVEN PTPRR MPL DCBLD1 ZFYVE16 TRMT2B ZNF627 DRC1 SLC36A1 ZNF598 DNAH5 ZNF648 H1-0 CHAT GAPDH MON2 ARAP3 RPS3 LIMA1 ZFP36L1 PKM GNL3L LSMEM2 TRPC1 VARS1 IL33R HIPK2 CUL4A HK2 SPC25 TUBA3D ZNRF4 GFY INSL4 MDH2 SORL1 TRAPPC13 RSBN1 ACADS LDHA HERC2 EXOC7 FAM135A BRIP1 COL1A1 PKD1 RBP7 VCP COL6A5 LTBR MUC19 FCGBP TIMELESS SUPT16H TRIP4 ZNF830 LRRC9 MRPL19 ATE1 CLCN7 PC KRT19 SECISBP2 BFSP1 SEMG1 GPSM1 POU3F1 SYNE1 SH3BP1 SOX12 SVOP RHOH CLDN23 FBXW7 TOE1 TTI1 FBXW11 SNAPC1 ANKFY1 MYH13 MYO7A WNK2 MTX3 SMC1B DEFB118 ZBTB46 NOSTRIN CEP85 KLHDC2 ZHX3 RICTOR ATM IDH3G ATP7B KANSL2 VEGFC MIF HOOK3 PLXNC1 TMPRSS4 ZNF710 RBBP8 AKAP4 SEPTIN10 WWC3 PAK3 YEATS2 RBP3 PLIN2 LCORL ZNF670 AIF1 SLC18A2 MYH7B ACTL9 TTLL6 PAPPA2 SLC12A6 COL27A1 MMRN2 SRSF9 UQCRB GCK MROH7 ZMYM3 OGFOD1 TRPC3 LAMA1 C8orf89 TRIP11 UBE2C ZNF676 RFX1 MEI1 RFC1 LRP6 DST ALG1L2 NUP160 RAB26 MTHFSD RBBP6 INCENP IFI16 MIPOL1 STAMBPL1 MATN2 CCT4 ANO4 GNL1 XYLT2 PSAPL1 ZMYND15 HMCN1 AGR2 ZNF573 PTPRZ1 RBM28 SLC47A1 ABCC2 NR2C2 SKIC2 KHDRBS3 MYH10 PZP NRXN1 STARD13 TNKS2 TSGA13 DNM3 CKAP2L ZFYVE26 NDUFS7 CDC16 STAP2 PCNT DCLK3 IPO4 IGFBP5 KCNH2 ACAD8 DZIP1 EML1 BNIP2 BAZ2B ADAMTS4 NOTCH3 TTC17 NLRP7 CRY1 PDE4D GJB3 XKR9 DUS3L CCDC18 ZFAT CACNA1E UTP11 UNC5D ARTN EHBP1 ASPM KCNK10 PIWIL3 NLN BEST1 KMO CENPF PTCH2 MAGEE2 LRP4 ST8SIA5 RSPH9 ATP5F1C GPR15 CEP164 RUBCNL LTN1 RANBP6 RBM11 TMPRSS13 MYT1 PRORP RGS2 ZPBP2 CTSB FRMPD1 KDM4A UGT1A1 EPS15 ATP1A4 EPHA6 MRPL42 IFI27 BCLAF1 FAM120A SH3RF2 MXRA8 PLD3 OAS2 MLLT3 ACTA1 IL23R THOC2 RPL3 ASPN CHN2 NCOR1 ANKRD30A TNIP3 PARP8 HS3ST4 NAA30 WWC1 UBR2 SLC6A5 RB1CC1 TRIM69 LILRA4 DCAF15 TEX35 FGF12 TAGLN2 CDH24 KIAA0586 VAT1 HLTF PHGDH MARVELD3 KRT28 SYCP2 BAZ1A TBC1D1 ZNF324 ZAN ARHGAP26 RET OSBPL5 PADI3 ZFHX3 LAMC1 BTLA RAB7A PSME3IP1 ATP2B1 NPM1 ZNF547 SREBF1 CRYBG2 DNAH14 ZGRF1 SMG1 H2BK1 TIE1 ACYP1 PLBD2 PCDHGA11 SMCHD1 EFCAB8 IKBKE TRPM2 ATP2A1 FKBP14 ZNF536 POTED HADHA GDF15 BICC1 VAV1 C1QTNF7 TAPBP STAT6 TPD52 TPGS1 HSPE1-MOB4 DYNC1H1 PREX2 TXK LRRC71 DACT1 OR52D1 PPRC1 MMS22L MT3 SPOCK1 TRAF7 IQCB1 OSBPL8 ZNF534 RTN3 ERV3-1 ERH NUMBL KLHL33 KLC3 LRRC49 CSMD1 SEL1L3 KATNA1 DSG2 MTHFD1L MTM1 VIM TUBGCP5 ACSM5 ZNF592 NRP2 KIF5A LARS1 MTTP DLG5 HJURP FHAD1 NFASC ZNF415 MAP3K21 ALDH7A1 OBSL1 BPIFA2 KIAA1958 ZNF518A PCLO DHX8 SLFN12L EPS15L1 BCOR NUMA1 FPR1 HGSNAT RPS26 MXRA5 SCML2 SLC25A17 LRRK1 NID1 CPNE4 MYO3B RIF1 AASS ZNF671 VRK1 ATP5F1A R3HCC1 SLC22A24 LMAN1L ELOC MYOM1 KIAA1755 FNTB USP34 DYNLRB1 APEX2 BAHCC1 ISM2 TCOF1 RLF CBY2 ZBTB1 RNPEP SPRED2 STXBP1 CDC25A CLIP1 ADAM23 HNRNPM TIGD1 PSD2 PDXDC1 BROX TLN1 TTC6 LAMA2 PPP3CA SLC4A4 CD59 PHKA2 KRT32 ZFYVE19 KMT2A PRRC2A SLC41A3 CHGB RDM1 SHANK3 ASB1 TSLIG3B ADPRHL1 ABR SHE RSPH14 PLIN4 LDB3 POC5 SPATA31H1 SFMBT2 TUT4 B4GALT4 EDC4 CACNG2 SCN9A ZNF280D KCNA4 NAT9 H2BC13 AHSG MYO7B SYMPK RPL19 PPIA BUD23 HMGCS2 FAM43A EIF2B4 CFAP97 BOD1L1 ARHGEF11 TSNAXIP1 EPG5 GSTK1 NGDN SCN2A RPLP2 PIGG CUX1 VPS53 FDXACB1 GNE POU3F2 ATG4C TRPM6 RALY GGA2 CACNA1C ATP2B4 ALDH3B1 ANKRD52 RBM4 TMEM263 RPS10 ARMH3 LAMB1 PSMD9 SFPQ DDX52 TM2D1 SYNCRIP DISP3 CYP3A7 SAMD11 LAMP1 TLR3 FNDC7 CAMTA1 PATL1 SIRPA TBL1Y KNTC1 POTEH HDAC7 IPO5 H2AC21 GDF6 YWHAZ TTBK1 FAM9A INTS2 ASXL1 CEACAM1 DEPDC5 PUF60 PTBP3 PSMC3IP TCERG1 TTC21B SLC25A6 KITLG WIPF1 EPPK1 NRCAM STK26 ACTN2 PARP1 ASGR1 HIP1R TLR2 RGS1 CRNKL1 ACVRL1 VTN CD47 USP14 TSR1 RAD21L1 PLCL2 H2BC14 DUT C1orf162 PRAMEF22 MTCL1 ARHGAP30 ARHGEF3 CLNS1A SMU1 JADE1 RBM17 TRMT11 FIRRM MAFB NRAP SPECC1 NALF1 GTPBP10 CWF19L2 DMRTC1B PSMD3 SDR39U1 NAV2 H2AC25 DENND6A TAFA2 ACTR6 PRRC2B FGD3 ZNF703 EIF3M ATP6V0A2 SLC1A5 RMI1 KIF13B HSPD1 LIPA APC ARHGAP23 FGFR2 PPFIA3 OR4C16 HVCN1 SCYL3 GALNT9 VGLL4 RPS6 AK2 TTC27 GPR183 AKAP13 PABPC3 STRIP1 CCDC150 L3MBTL2 SAGE1 DHX34 PPARGC1A COL4A2 PSMC4 LRRC18 HCN1 SFN NEU3 TSHZ3 EFHC2 MUC16 KCNK15 CLEC4M SYCE1 MLLT6 RPL28 BEND6 SRRM1 INS DHCR24 ZNF587 FANCI ITGA4 FBXL20 FSIP2 MYOM2 HIVEP1 KCND2 CAPN1 ASAP3 PARP14 COL7A1 KIDINS220 CFAP97D2 PLEKHM1 KIFC1 DLG2 LDB1 RMDN3 ACTG1 TNIK EIF2S3 ITSN1 PLEKHS1 GALNT13 MAP4 DMRTA1 PLXDC2 RPRD2 HLCS SIPA1L1 PLEKHA2 RPS2 MAP7D3 POTEF ZFC3H1 CCDC43 SERPINA9 TDRD7 CKMT2 ZNF469 SENP3 SF3B3 LOC400499 ACACA FASN MAST2 COL13A1 MAOA UNC80 MYL6 TPR LDHC APPL2 PROM1 DLEC1 AGPS CUL3 ATG7 SLC27A4 SCN10A PDHX EDEM1 NEK6 REPS1 AMACR THAP2 PSD UROC1 ANKRD34B MYH6 MALT1 OR52E1 SYNPO TDRD12 UBR7 SMC3 ARV1 GSN MYH9 KRT8 NOP14 ANKRD49 SLC25A44 TTI2 PPP1R26 BTN3A2 ZDHHC22 PPP4R4 PREX1 ARSB RIMBP2 PEX11A EML6 CCDC171 CS AKR7A3 GLP2R ANKUB1 EEF1D PDE4B RGS7 TRIP10 AFF1 MS4A6E MORF4L1 NEK8 HMCN2 YJEFN3 DDX4 ELAC1 ZSCAN12 PDZD7 EPHB1 CSTA FMN1 TIMMDC1 SAXO1 SLC12A9 CIMAP1A LIG3 SLC1A4 MEIKIN CDK17 RPS25 PHB1 ATP5MF-PTCD1 NELL2 CACNA1H NUDT18 HNRNPU SULT1C3 APOM SNRPA NIPBL CHD8 KLF15 CDV3 CTNNA1 ATAT1 ANKRD28 DHX16 PRTG LRRC14 RPS21 RHOT1 NDUFS8 NACA SLC6A16 AUP1 HLA-DQB1 MMP3 PLEKHG1 WDR90 COL18A1 RTF1 EFCAB5 RIMS4 ACSL5 BLTP3A ARL8A RMP64 PELI1 GOLGA8G CLASP2 SLC35A5 DPY19L2 ARHGAP8 DDX1 FSTL4 ZSCAN29 MYO18A HSD17B11 OGDH EXPH5 MSL2 CHST5 DNAAF5 BNC2 C1QTNF9 YARS2 INPP5J ARMC12 CAPN7 QDPR COL5A3 PTPRO A1BG MINDY2 RBM15B GRIN2B HEATR4 ATP6V1B1 NAV3 ZSCAN32 ERC2 PBRM1 ALMS1 SLMAP PPIL2 ANKS1B FUCA2 CFAP20DC RPL29 SACK1H NDUFAF7 TGM6 MAP9 PTGR2 KMT2C SEH1L GRIK3 PPP1R9B SLC44A2 ATRX CDC42BPB SFRP1 CDAN1 PARPBP GPX4 SNX6 OTOG ARB2A RUVBL2 EFCC1 NPIPB4 SPATA2 MED15 LOXL1 ROS1 MYT1L MYO1A PGAM1 CNN1 VAT1L SIX5 C18orf63 ATAD5 IL17RE RPL7A DAZAP1 VPS13A PLA2G4C LAS1L CNGA1 PHF14 DHRS7C ADGRV1 HELZ2 MARK3 CHST1 SMARCD3 FRMPD3 ITPR1 GTSE1 BLM RAB3GAP1 POM121L2 ADAMTS17 CEP95 HSPA5 TNFRSF21 OR8U1 DLGAP3 EEA1 PKHD1 SLC9A4 CCDC180 TAS2R10 CALM2 MASP1 STRIP2 PRDX1 BOK RTF2 RIMS3 ACTB PRKCSH ZNF735 OGDHL COQ8A ZBTB24 ZFP92 ATP6AP2 MLX CDY2A CC2D1A DGAT1 CAND1 SLC25A5 SARM1 TP53BP2 MPG ELN BCL11A JMY EXD3 MAGEA11 FASTKD5 PIAS3 CCT7 SF3B1 TMEM63B PTPRK CLUH ANKRD27 YWHAB TRIM6 REM2 NOC3L RNASE1 MACROH2A2 TONSL RABEPK SRFBP1 LTB4R2 ANK3 BLOC1S5 EHMT1 MGAM CHST15 GCGR NBPF11 SMC1A FYB1 SON ATP5F1B TEX36 ESS2 EPHB4 CPLX3 OR6N2 GTPBP6 CHAMP1 IL5RA ZNF789 PELI2 FAAH2 TAF9B DLAT TUBB2A MLIP ZFP62 AMOT CACYBP LIPE NEIL3 CLPB SUSD3 EIF2B3 IGSF8 CPTP ZNF528 OR2J2 CTTNBP2 IMPDH2 KHDC4 PPP1R15B TCF12 H1-1 ASIC3 FEN1 HIGD2B SUN5 AHNAK HK1 SIRPB2 ASAH1 ASAP2 RYR1 ZNF677 CC2D2A MPP4 TNS2 CYP4F8 ABCA3 FHDC1 CFAP74 ACSL4 TMEM145 PPP6R2 HLA-E INTS6L SDAD1 STARD3 AGO1 PRRC2C NDRG4 POLG2 KHNYN MT1A FAT4 DR1 MYOM3 NCOA5 YME1L1 TDRD6 ABCG2 EDAR CDK5RAP2 ESYT3 PFKFB2 PDZD9 SPATA31F3 SUPT20HL1 PPM1G INPP4B WDTC1 COPS4 SOS2 ARPC1A PLCZ1 CLSPN ADCK2 CAMKV GNPTAB DENND3 IQSEC2 HAO1 DNAH17 SURF4 ZFP28 RELA
